Paper: PMC10873826
Source: Rummagene, which extracts columns of genes from supplementary tables. Genes are given as human symbols even where the study used another organism, and not in the table's order.

Column: supplementary_information_revision1_wrad039.docx-1-sample
Genes (15): ATP5PF, CD1A, CD4, F10, F11, F12, F2, F3, F5, F7, F8, F9, PSMD1, RPS5, SLC25A5
